Paper: PMC11311965
Source: Rummagene, which extracts columns of genes from supplementary tables. Genes are given as human symbols even where the study used another organism, and not in the table's order.

Column: 12920_2024_Article_1965.nxml-Table_2-Genes_HCC; 12920_2024_1965_MOESM1_ESM.pdf-4-High
Genes (11): FLG, PDE4DIP, MUC5B, HYDIN, AHNAK2, MUC16, OBSCN, TTN, MUC12, ZNF717, MUC6

Column: 12920_2024_Article_1965.nxml-Table_3-High_mutatedNon-HCC
Genes (10): ZNF717, MUC12, MUC17, PDE4DIP, FLG, MUC16, OBSCN, AHNAK2, MUC6, TTN

Column: 12920_2024_Article_1965.nxml-Table_5-Gene
Genes (13): CDKN2A, NFE2L2, RP1L1, AXIN1, TP53, CREB3L3, APOB, PIK3CA, KEAP1, ARID1A, TERT, AZIN1, BAP1

Column: 12920_2024_Article_1965.nxml-Table_6-Genes
Genes (24): ARID1A, ALB, KRAS, KEAP1, AHCTF1, PIK3CA, CREB3L3, RB1, AZIN1, CDKN2A, LZTR1, TERT, TP53, RP1L1, APOB, NFE2L2, ARID2, ACVR2A, EEF1A1, IL6ST, GPATCH4, AXIN1, BAP1, CTNNB1

Column: 12920_2024_1965_MOESM1_ESM.pdf-5-Genes_Non-
Genes (11): FLG, OBSCN, HYCC1, MUC16, AHNAK2, MUC12, ZNF717, MUC17, TTN, MUC6, PDE4DIP

Column: 12920_2024_1965_MOESM1_ESM.pdf-6-Unnamed_4
Genes (10): PTCH1, ATM, APC, KIT, RUNX1, BRCA1, TP53, KMT2D, PDGFRB, ALK

Column: 12920_2024_1965_MOESM1_ESM.pdf-7-Unnamed_3
Genes (13): MEN1, TET2, MYCN, MSH6, FOXL2, CDH1, OCA2, KMT2C, MSH2, GATA3, FLT3, PAX5, SMO

Column: 12920_2024_1965_MOESM1_ESM.pdf-8-Unnamed_4
Genes (14): CASP8, HNF1A, PRDM1, BRCA1, FGFR2, BRCA2, EP300, FGFR3, ATM, EGFR, MYC, DNMT3A, NF1, CDH1

Column: 12920_2024_1965_MOESM1_ESM.pdf-9-BCL2
Genes (6): DNMT1, FOXL2, NRAS, KMT2D, HNF1A, ATM
